Gene lists read by software from the paper's tables and supplementary files (Rummagene). Names were converted to human gene symbols, whatever the organism studied; row order is not kept.

Genes (12): BTLA, CD27, CD274, CD28, CTLA4, HAVCR2, LAG3, TIGIT, TNFRSF14, TNFRSF4, TNFRSF9, VSIR
Column: v1.xml-Table_1-Immune_Checkpoint_Molecule; v1.xml-Table_3-Molecule

Genes (13): BTLA, CD27, CD274, CD28, CTLA4, HAVCR2, LAG3, TIGIT, TNFRSF14, TNFRSF18, TNFRSF4, TNFRSF9, VSIR
Column: v1.xml-Table_1-Gene

Paper: PMC11906192
